Gene lists read by software from the paper's tables and supplementary files (Rummagene). Names were converted to human gene symbols, whatever the organism studied; row order is not kept.

Genes (14): CCR7, CD1C, CD79A, CD8B, HLA-DPA1, HLA-DQB1, HLA-DRA, IRF5, ITGAM, ITGAX, MS4A4A, NRP1, PTGS2, VSIG4
Column: fimmu-13-788375.nxml--Immune_cell
Caption: cell markers in LUSC was performed based on the GEPIA database. As inferred from **Table 1**  Correlation analysis between LIMK2 and biomarkers of immune cells in LUSC based on the GEPIA databaseB CellCD79ACD8+ T CellCD8BCD4+ T CellM1 macrophageIRF5PTGS2M2 macrophageVSIG4MS4A4ANeutrophilITGAMCCR7Dendritic CellHLA-DQB1HLA-DRAHLA-DPA1CD1CNRP1ITGAX

Paper: PMC8902256
